Source: Rummagene, which extracts columns of genes from supplementary tables. Genes are given as human symbols even where the study used another organism, and not in the table's order.

Genes (427): APBB1, ING2, RYBP, UTY, JARID2, RPS6KA5, RCOR1, ATXN3L, KANSL3, H4C2, EZH1, HAT1, H4C5, PADI3, PRDM14, IWS1, H1-5, NTMT1, SET, KDM4B, UBR5, H4C1, H4C12, KANSL2, PHF19, ATAD2B, BRD4, ZNF274, HSF4, JADE3, DR1, H2BC1, MUC1, CTR9, SETD1B, HDAC8, BRDT, KDM6A, DPY30, MAPK3, H4C14, EP300, KMT2D, ASH2L, KAT14, PRDM5, TAF1L, CENPW, KNL1, JADE2, CHD5, SKP1, SUPT6H, SETD3, CENPP, SDR16C5, BRPF1, SETD2, ACTL6B, LMNA, KDM7A, DNMT1, DPF2, TNP1, MSL3, MLLT3, MTF2, NSD3, VEGFA, ARRB1, TADA1, OGT, H4C4, AKAP8, GATA3, NCOA1, ING3, ZNHIT1, SETD5, HDAC3, CHEK1, KAT8, CENPI, SIRT2, KDM1B, UBE2B, WDR5B, KANSL1, H4C13, ZMYND8, CDK9, JMJD7, AUTS2, FAM156B, FOXP3, LEO1, RNF20, SUZ12, RIF1, NCAPG2, CTNNB1, ZNF335, NSD1, RING1, TRIP12, MCM3AP, CENPK, TRRAP, SPIN1, ING1, RAG2, KAT2A, TNP2, MIS18A, H4C6, DMRTC2, CTCFL, MORF4L2, H4C9, NAA60, RUVBL2, LIF, SETDB1, SMARCA5, PRMT5, KMT5B, HDAC6, NAA40, CENPL, SFPQ, BRD1, TAF10, CENPU, ZMPSTE24, TADA3, TRIM16, DTX3L, PHF20, VRK1, BMI1, KMT5C, ING4, RNF2, ANP32E, DOT1L, UBE2E1, CCNB1, CBX2, NCAPD3, CENPX, H1-4, NPM1, ZMYND11, PTMA, KDM5B, PCGF2, PAGR1, CDY1B, KMT2A, HCFC1, KDM3B, WDR82, MSL2, SMYD1, DYDC1, PIWIL1, ZNF451, RBBP4, KDM4E, BRCA1, PRDM4, BRD3, FBL, CENPH, KDM2A, CBX8, PSME4, SPI1, WAC, KAT7, WBP2, CENPT, TAF7, NSD2, NAA50, DPPA3, KMT2C, CAMK2D, PRKD2, TDRD3, BRD9, SMYD3, IRF4, BRPF3, MECP2, PRDM7, HDAC5, SETDB2, KMT2B, PRDM13, SUPT3H, PCGF1, SRCAP, KAT6B, PYGO1, CTBP1, PCGF6, CUL4B, SIRT7, CENPO, PADI4, SIRT1, CENPN, DDB1, BEND3, DYDC2, KMT2E, GLYR1, MYB, C6orf89, PRDM9, KDM5A, RRP8, PINK1, SMARCB1, TAF9B, RNF40, ATG5, JADE1, UBR2, DDB2, PCGF3, PRMT8, PRMT1, BCOR, PRDM12, ACTR6, HR, PAX5, POLE4, TAF12, TET2, PRDM6, BRD8, KDM4D, TRIM24, RNF8, CDY1, WDR70, RLF, MSH6, ARID4B, NASP, RPS6KA4, FBLL1, OIP5, PRMT2, LRWD1, CENPC, TAF9, REST, SGF29, PHF8, HDAC1, PHF2, MECOM, SNW1, ELK4, BRCA2, RSF1, SNCA, PER1, TADA2A, NAP1L2, BAZ2A, EED, SKIC8, KDM5D, GFI1, EHMT2, SPIN3, PADI1, YEATS2, H4C8, HDAC4, PER2, TRIM37, UBE2N, SUV39H2, H1-2, RBBP5, KDM4A, BRD2, PRKD1, SIN3A, SYCP3, GCG, PADI6, PRDM2, TP53BP1, FMR1, OTUB1, SPIN2B, PWP1, SPIN4, KDM8, ACTL6A, TET3, HDAC11, RIOX2, SMARCAD1, WDR5, MEN1, RBBP7, CBX4, CENPA, PADI2, MYOD1, COPRS, MBTD1, DNMT3B, PRDM16, KAT2B, TAF5L, KDM3A, EHMT1, TAF6L, MACROH2A1, TWIST1, IL1B, HDAC7, MSL1, VPS72, CXXC1, MIS18BP1, EZH2, KDM5C, ING5, SIRT6, DMAP1, UHRF1, SPIN2A, PCGF5, EPC1, KAT5, ARID4A, SPTY2D1, CHD8, SMYD2, MORF4L1, NR1H4, KDM2B, CRTC2, NELFE, PHF1, ATRX, LEF1, EZHIP, NOC2L, MAP3K7, BRD7, CENPM, POLE3, H4C15, PRMT7, TAF1, KDM6B, PIWIL2, FAM156A, SETMAR, CENPQ, MBIP, SETD1A, MEAF6, PAF1, PYGO2, CHD1, CBX5, EP400, PIH1D1, PAXIP1, CDYL2, CARM1, PHF13, PHIP, MPHOSPH8, SUPT7L, CDC73, SMARCA4, KDM4C, ASH1L, AKAP8L, CDYL, KMT5A, RTF1, KANSL1L, H4C3, RIOX1, SPHK2, RUVBL1, HDAC9, PRMT6, USP22, SETD7, LRRK2, HDAC2, H4C11, JMJD1C, H1-3, UBE2A, KPNA7, RNF168, SMAD4, LDB1, ITGB3BP, HJURP, L3MBTL1, TTLL12, MCRS1, DRD1, KDM1A, YEATS4, L3MBTL2, ATM, CENPS, SUV39H1, KAT6A
Column: 12935_2021_1928_MOESM3_ESM.txt--gene
Caption: A flowchart of the analysis workflow was illustrated in Fig. 1. A total of 4**3**  Additional file 3: Table S3. Genes related to histone modification obtained from the GSEA website

Genes (81): HCFC1, MLLT3, UHRF1, CENPI, JADE2, PAX5, MUC1, SPHK2, SIRT2, SPTY2D1, WDR5, DRD1, MECOM, NAP1L2, PIWIL1, DMAP1, KDM8, SPI1, CENPW, KDM4E, CCNB1, MECP2, APBB1, DYDC2, SDR16C5, CENPA, FOXP3, EZH1, ACTL6A, JADE1, CENPT, LMNA, HR, IRF4, SNCA, CBX8, HDAC4, HSF4, LRWD1, CENPK, HDAC9, CENPH, KDM5B, HDAC5, OGT, PRDM5, TWIST1, PAGR1, LEF1, CENPM, DNMT3B, FAM156A, NAA50, FBLL1, ING5, DTX3L, TAF6L, LIF, HJURP, SMYD1, OIP5, PADI3, KPNA7, ACTL6B, TRIM16, PIWIL2, SMYD3, MYB, IL1B, GFI1, SPIN2B, PADI2, MAPK3, KDM5D, CENPU, DPY30, GATA3, PRMT8, CXXC1, ATM, PADI1
Column: 12935_2021_1928_MOESM4_ESM.txt--gene
Caption: A flowchart of the analysis workflow was illustrated in Fig. 1. A total of **4**  Additional file 4: Table S4. Candidate genes obtained by differential gene expression analysis and univariate regression analysis

Paper: PMC8178883
